Paper: PMC11053077
Gene lists read by software from the paper's tables and supplementary files (Rummagene). Names were converted to human gene symbols, whatever the organism studied; row order is not kept.

Column: 41467_2024_47900_MOESM5_ESM.xlsx-Sheet1-Unnamed_3
Genes (242): HNRNPK SF3A3 CCDC86 PFKP EIF4G1 DHX15 RACGAP1 STMN1 PARP1 WBP11 HNRNPF RPS23 TCOF1 NIPBL H1-4 EIF4B TSNAX S100A6 RPS25 PPA1 CSRP1 SH3GL1 TXNL1 KPNA6 HDAC1 RECQL XPO5 MKI67 ZNF207 TRIM33 AHNAK TRIR HSPE1 NOLC1 H4C1 RPL21 GPKOW CCT4 RPL11 TPX2 QRICH1 PDLIM1 SF3A2 PAK2 EDF1 ZYX TPI1 DDX47 RBM26 FAM50A POLA1 SNW1 PPM1G HNRNPM PDAP1 TFAP2A SF3B1 CCT8 PRKDC HUWE1 XRCC5 MAPRE1 IRF2BP2 SNRNP200 MBD2 EIF2S2 RPL14 CTTN DDX46 DDX18 NELFE HSPA8 BAG2 SAFB SNRPE HNRNPAB SLC27A2 TAGLN2 NASP VARS1 QPRT UPF1 RTF2 PRDX1 SUGP1 HMGN1 PRPF38A UBE2T MECP2 PTBP1 HNRNPC RCC2 POLR1A RPL29 KRT18 EIF4A1 CBX8 LAP3 S100A11 PLIN3 HMGN3 DCTPP1 ANLN DDX42 PSME3 CDV3 FEN1 INTS3 PAPOLA EEF1A2 WDR33 APEX1 CENPV RBM25 C19orf33 DHX9 DCPS CRIP1 TMSB4X CAST RSL1D1 CNN3 PPIA JPT1 SF1 GCLM NUCLEOLIN ZRANB2 ENO1 SF3A1 DR1 SARNP U2SURP RPS10 FLNA LYAR C19orf53 SAP30BP NUDT21 LASP1 ZNF385A UTP20 EIF4A3 PBK MACROH2A1 HNRNPU NSFL1C CARHSP1 SIN3A DNAJC8 HDGF RBM27 SMC3 LARS1 NSDHL ATRX HMGA1 ANXA1 ANXA2 CWC15 PSIP1 DKC1 UBA1 PCMT1 H1-2 HNRNPA2B1 HNRNPUL1 RPL3 GOLGB1 BCLAF1 TMOD3 NPM1 H1-3 SNRPA1 HNRNPD INTS1 GATAD2B PUF60 HLTF PCBP2 H2BC1 VIM FAM107B CHMP4B RPUSD2 CHD4 MIF DDX39B TXNDC9 SF3B2 HNRNPL TRIP12 PDS5A RRP15 HCFC1 POLR1G CCT5 CDC73 DDX59 ASS1 FUBP1 TMPO CBX3 RPL24 TMSB10 CTNNBL1 ALYREF PDLIM5 NUDT5 SERBP1 NONO RPL7A KNOP1 TRMT6 HNRNPA1 CIAPIN1 MTA2 SUB1 PTMS KHSRP MATR3 RBM17 UBE2I ALDOA EEF2 THRAP3 SLC25A5 GTF3C4 QSER1 PPP1R2 CHTOP PKM GATAD2A RPA1 PCNP FSCN1 THUMPD1 ZNF326 H1-5 GAPDH SRP14 PCBP1

Column: 41467_2024_47900_MOESM10_ESM.xlsx-Supplementary_Figure_9c-Unnamed_1
Genes (5): GABRB3 SH3BP4 EPB41L4A SNX8 WFDC12
